Paper: PMC4162809
Gene lists read by software from the paper's tables and supplementary files (Rummagene). Names were converted to human gene symbols, whatever the organism studied; row order is not kept.

Column: v1.xml--Participant
Genes (7): C2 C3 C4A C5 C6 C7 C9
